Gene lists read by software from the paper's tables and supplementary files (Rummagene). Names were converted to human gene symbols, whatever the organism studied; row order is not kept.

Genes (8): FGFR1, FGFR2, FGFR3, FGFR4, HCN1, HCN2, HCN4, TNNT2
Column: APHA-242-e70293-s001.docx-0-Gene

Paper: PMC13531400
